Paper: PMC6848142
Source: Rummagene, which extracts columns of genes from supplementary tables. Genes are given as human symbols even where the study used another organism, and not in the table's order.

Column: 41467_2019_13106_MOESM4_ESM.xlsx-Sheet1-Data_Table_1_Mass_Spectometry_Spectral_Counts
Caption: SNORD50A/B-knockout (KO) subclones were generated from three independent human cancer cell lines (H23, A549, CHL**1**)  Supplementary Data 1
Genes (1887): AKR1C2 KIF5C NUMA1 RPL26 GNB4 ABHD12 STIP1 EIF3B SAMHD1 CDCA2 FERMT2 CBR3 KIF27 GAPVD1 USP32 CPD ALB IDH1 NOP58 RBM28 SLC3A2 BAIAP2L1 CACHD1 PEG3 RSBN1L RPL10A ADD3 NAMPT PCBP1 TAF3 CDK1 CST6 ELAVL1 LCN1 RASSF8 DDRGK1 GPATCH4 AKR1B10 PEX14 SCAF1 ASPM EWSR1 NCOA2 RPL27A ZFP3 P4HB MCCC1 ASPH HSPA4 SLC6A8 EIF2S2 CLINT1 HSPA1A HNRNPUL1 UACA PACSIN2 HNRNPF CBARP KIF2C CCNT1 TIPRL ILKAP GEMIN5 VIM MARK3 PYGB RHBDF1 SLK HNRNPAB GSK3B RPL6 ALCAM ABCC5 HTT FLNA MED12 SLC35F2 POLR2A AKAP8 INF2 FAF2 VCP KPLCE GPR50 IGF2BP1 RBM33 RRBP1 EPN3 ANXA5 RALGAPA1 RINT1 AKAP10 KLC1 WWOX STMN2 ABCG2 ESYT1 EPHB4 GNB1 PLOD1 ATP1A1 FOXK1 NIFK DNAH3 HACL2 DLG1 H2AC18 WIPF2 SHB SEMA4C SEMA6A ITGB1 GLUL MAPKAP1 SDC4 SERPINH1 DHX29 GMPS ITGB2 HNRNPU XRCC5 PSMD2 PTPRB NOP14 SCARF2 S100A11 MEAK7 S100A7 PLCB1 BAIAP2 LMNA SSRP1 FAM91A1 RIF1 BRD7 FASN CYFIP1 TSR1 ENO2 INCENP DDX55 ANKRD50 GJA1 PSRC1 MARK2 ABCF2 PPP2R2A ARHGEF17 AZGP1 PSMC1 CPSF6 PLCB4 DDX18 MYEF2 TMEM177 EIF3A RRM2 TFCP2 RPL21 EPS15L1 MIGA1 ANKRD10 PTPN11 HNRNPH1 LACRT VDAC1 BLTP2 SERBP1 G6PD EPHB3 STAT3 TUBB SPRY4 TM6SF1 PCNT DNAH7 CFL1 PCDH9 CA12 MEF2D HNRNPCL1 TULP3 NOM1 STAT1 DPYSL2 COPG2 CHD1 ARHGAP32 DEPTOR LRRC47 ACOT1 MACROH2A1 TEX10 SPAG5 USP10 EPB41 PCDH1 KIAA0319L EEF1G SNRNP200 KIDINS220 ZSWIM2 EIF4A3 TFPT LIMA1 FAM50A TUBB3 SLC1A4 H1-4 SON FTSJ3 ARHGAP1 NLGN2 MAGED2 SCARB1 SQSTM1 DST ERC2 JPH2 DDX24 TPX2 UTP11 AMER2 CCT5 EIF3G RAB27B CASP7 MRC2 ADAM9 HSPA5 COPA C2CD4C MED1 RDX NUSAP1 CORO1B BRCA1 RPS17 MARVELD2 HNRNPA0 HGS CWC22 AVIL PPFIBP1 AHCYL1 EIF4H RPL3 CHD7 CBR1 FTO SLC12A7 MIA3 EEF1B2 RPL10 DIAPH3 ALDH3A2 F11R PKN2 BICDL2 DVL2 EXOSC10 ANXA4 MDC1 WDR44 PYGL XRCC6 SLC25A6 NCOR2 LYN FAM171B SRPK1 EFNB1 SSB SUGT1 UBE2S APOA1 RPL19 CHAMP1 EZR AKR1D1 CSTF2 IL17RA EXD2 ERBIN SLC2A1 VAMP3 PUM3 ITGB5 MAP4K5 SPEN DHRS7 GRK2 RASA3 ARHGAP45 ACTN4 TBCA TRIM25 ATP6V1A JMJD1C MME RAI14 AP2B1 G3BP1 MYO15B PRPF6 SURF4 BRAP WDR70 CCDC120 TEFM RIC8A H2AC4 PPM1G SETD2 SLC29A1 PKP4 SLC12A2 IGSF3 SRSF3 PSMD1 STRAP EHBP1 RAF1 CHD2 MKI67 PUF60 BMS1 MSN ILF3 NOP16 INTS12 ZNF469 CCT7 FUS SUGP2 FDXR DLEC1 PDCD6IP NOC3L SLC2A3 BAZ1A LZTR1 TMEM237 MACF1 HNRNPR TMSB10 IRAK1 ATP2B1 CIAPIN1 TMEM87B PGD U2SURP ITGA5 ELOA MTM1 VEZT CTDSP1 MPHOSPH10 SLC4A2 REPS1 CAPZB DDX20 DDX42 MIF CTNND1 RPL35 DVL3 SH3PXD2B PHAX RPL34 TGM3 IGF2R NPTN EPHA3 UTP14A NOP56 PES1 LYAR RPL18 ALDH1B1 CCT4 PRPF40A TFIP11 PNPLA5 SLC25A3 CHMP5 IGF2BP3 RBM27 GPATCH1 RPL23 ACTR2 ITPR2 EXOC3 TUBB6 NOP53 ARHGAP30 OLA1 RBM17 RPL32 ZC3H11A FYB1 BCAP31 NUMB RPL13 CTSV CAND1 PSMC4 CDC42BPB PTAR1 PGAM1 RPL13A EML4 RPL36AL PRSS3 BAG3 GRK5 GIGYF2 RAI1 ADGRL2 RANBP3 TNFRSF10A KRT9 H2BC13 LYZ LRPPRC ACTA1 MAP7D1 AKAP17A CD2AP RSL1D1 MTHFD1 NUP153 AP1AR TPI1 NOTCH2 KNOP1 ARFGAP1 OSBPL8 PDE4D USP9X MYH3 ANKHD1 SWAP70 PRRC2C SFN ARHGAP23 IDE HNRNPUL2 VPS51 ELOVL1 VPS35 KIF16B CPA4 COIL STEAP3 GPRC5A DNAH10 NBEA CD46 SNRNP70 ARL6IP4 SRC SERPINB2 PRUNE1 TP53BP1 SUPT5H GAK PLOD2 NME1 POLD3 TARS1 VPS33A HSPA6 XRN1 GIT2 FLNB GOLGA2 EXOC4 AMIGO2 BASP1 ATP2C1 WDR45B KDM2A MTHFD1L ZFYVE16 OLR1 H2BC12L HSPE1 H2AX SQOR ISG20L2 RPL8 SPTBN2 CSTPP1 TPM3 PSPC1 HASPIN NES EDC4 DCUN1D3 FHOD1 ATP13A3 CAPN1 ANK3 STX12 VWA5A EPHA5 GNL3 RAB1A SLC9A1 UBA2 SLC20A2 DBF4B PTPN1 EIF2S1 CDKAL1 VRK2 ANKRD11 SET H3C15 PRKAR1A TXN DIS3 SRPRA ADD2 ATP5F1B SLC6A15 ABCF1 PNN PHIP NFATC2IP KTN1 GNL2 PIP5K1A DEK CIP2A ZBED4 MYPN SF3B1 TUBB8 RPN2 ECE1 RPL28 PPME1 SPATS2L SH2D7 MYH14 SEC24C STOM PPIA GDI1 NAA20 PTK2 FLNC ROCK2 RPS8 HSPB1 NSDHL EIF2A DSG1 NUDC HYOU1 USP42 PALM2AKAP2 DNM1L CCT3 ARL13B DAAM1 UBA1 RPS4X CDC42BPA SEC16A SLC7A11 ARHGAP31 ATP2B4 HDAC1 SART3 TGM2 MRPL20 RPL5 ETV4 JAG1 GUCY2D FRS2 MYL1 TF ADNP YES1 PPP2R5D CDCA3 SVIP CCDC137 PPFIA1 LCP1 RHBDF2 NDUFAF5 NGDN MICAL3 C2CD2 FER1L6 POR DDOST MIMS2 CDSN CSNK1G2 RPL39 CTPS1 ZFR SERPINB12 LASP1 DAGLA SYN3 STXBP3 H3-4 SF3A1 FLG SF3B2 GPRIN1 CHD3 DDX6 GNAI3 ERMN RPS27A HSPH1 RPS6KC1 FUBP1 KDM3B NOP2 AKNAD1 SLC22A4 CLCN7 SRRT CLCC1 TES ATP8B3 ERO1A RUVBL1 KRIT1 PPP1R9A TPR POLR1F SNX9 LUZP1 ALDH1A1 LRBA COL11A2 DZIP1 SREK1 MYO9B CEP290 SCNN1D DBN1 RSBN1 TEX264 RPS20 ESF1 MYO1C GNAT2 RAB11FIP1 SCAMP1 KIF5B RPL37A LATS2 NCAPH SEC31A MTUS1 HTR2A MAP4K4 ROBO1 RPL7A CDC37 ACTG1 SBNO1 KIRREL1 ZC3HAV1 GPI DDX27 AKAP1 ZDHHC5 GPA33 SDCBP RBMX2 ACTR3 TBC1D15 TANC1 SERPINA12 PCDH7 RTCB USP24 CTNNA1 RPRD2 EMD JAM3 HAUS8 EEF1A1 HBB AKR1B1 FAM90A14 RASA2 GTF2E1 CHAF1A MCM6 C2CD2L RPL12 GDI2 SYNGAP1 ITGB8 HARS1 PDCD11 CCT8 HBA1 ASAP1 MAG ACSL4 ATP2A2 EIF3D RPS23 PFAS SUN1 RPL24 ABI1 MAGEB17 RPL11 ELAC2 BLTP1 TUBB2A RPL15 TACC1 ARCN1 RPS29 TMEM132D VAMP2 RFTN1 KIAA0825 TFRC NOTCH1 CRYBG3 CPSF7 YWHAZ HMOX2 ADAM17 AFG3L2 NKAPL MTDH NECTIN3 FAM90A23 LDHAL6B AKAP12 ILF2 KLF6 LLGL1 YLPM1 MISP PPP1R9B TOP2B VDAC2 PDXDC1 CCDC86 H1-0 PLXNA1 TMEM87A TNPO1 ZNF200 SCFD1 TWF1 THOC2 TRIO ACOT7 CKAP4 CAP1 SACK1B RAPGEF6 ROR2 ECHS1 RTN4 WARS1 DIAPH2 SPMIP4 PLOD3 AKAP13 ATXN2L KIF18B SRSF11 DLG5 ALMS1 GCC2 ACTN1 ACIN1 PIP SF1 MCM2 H4C1 ZBTB42 PTBP1 ABCD3 ZBTB33 PHLDB2 ECD SCAND3 HNRNPD LRRC8D IARS1 RPL23A YWHAQ WNK1 CNOT11 LARP4 COPS3 LARS1 MBD1 NECTIN2 SLC25A27 TUBB4B HNRNPH2 NKTR BBX PALM KLC2 NELFCD PRKDC SND1 AFG2A H1-5 PGBD5 RECQL SPTAN1 DDX10 CEP170 EIF4B RALGAPA2 BAZ2B CEBPZ HECTD1 SLC25A13 NLRP2 UBE2O TNRC6B TJP2 TEX2 SNW1 RRP1 PLCB3 H1-2 THAP5 HSPD1 TCP1 RPS13 KANK2 SNRPD1 PLS3 ARHGAP12 SMARCA4 SLC19A1 MYH1 AHSA1 HDLBP SRRM1 STK10 ZNF281 SLC16A1 SLC16A3 VAMP7 MRPL35 PPP1CA MUC13 RBM26 PRKAR2A HLCS RIN3 RSL24D1 THUMPD1 PDLIM5 RPS25 GTF2I NELFE TOX3 CALML3 CAVIN1 TTN PAK4 OSBPL10 VCL KEAP1 UQCRC1 DOCK9 SLC39A14 BSG ALDH3A1 PCCB B4GALNT2 KPNB1 CSTA HNRNPA3 UBTF TOR1AIP1 CD44 BUB3 SLC4A7 THSD1 RICTOR GRAMD4 ACACA AP3B1 FAU SERPINA1 SLC25A5 PCNA IFI44L OCIAD1 GOLGB1 RPL31 ARL6IP5 LMCD1 MRPL15 GMEB2 KIF11 DSC1 C17orf107 CROCC SLC35A2 DHX16 SMC2 EIF6 MDH1 TRAP1 STK38 H2AC7 LGALS7 HNRNPA2B1 ME1 LRRC15 GANAB STX10 TTF1 CNP DNTTIP2 PTTG1IP PRDX2 HADHA EIF4G1 PSD3 RPS6 CNOT12 FCMR MTOR KRT16 EPS8L3 NR2C1 GIT1 RRP1B CCDC59 MECP2 DHX15 ADAM15 VAPB TAOK1 TARDBP STAU1 KRAS RPL22 IL1RAP ARG1 RAB7A SYTL4 PPP1R12A HUWE1 TWF2 MYH4 ACTC1 USP31 SYNCRIP RNF213 NASP BIRC6 GAPDH SFSWAP KHDC4 FLII YKT6 SAE1 TTK NACC1 NOL11 NQO1 HMGXB4 ZDHHC21 BLVRA ANXA2 RSRC1 RPS7 PPP4R3B FABP5 RPS9 BRAF LRP8 PRIM2 FLRT2 ARHGAP21 POLR2B ARFGEF2 ABCC2 MAP7D3 NIBAN2 LRRFIP1 C19orf53 UBXN6 NLGN1 STT3A SNRPA1 KMT2A ADSS2 PRKG2 CDC42EP4 FERMT1 WDR43 PARD3B GPATCH8 SUGP1 VPS13D UNC93B1 NF1 FAT1 APOD CORO1C CLMN EEF1A2 USO1 PSMD12 RANGAP1 RPS14 H2AC1 KIF13A DDX46 NUDCD3 PGK1 UTP3 CRKL TPM2 PMPCA CALR CSNK1G3 DDX39B BOD1L1 CTTN FAM120A ACACB MARCKSL1 TJP1 DDX31 STXBP5 ANKS1A BAZ1B MPZL1 RAP1A SLC39A6 SDE2 KRI1 GOLGA5 ANKS1B NCSTN NAA15 PPIG GOLGA4 YWHAB RPL39L COL1A2 ORC2 IPO8 RPS18 HM13 FMNL2 RPSA RPS3A AGAP1 SLC26A2 MSANTD2 TRIP12 CLTCL1 C2 FLG2 COBLL1 EIF5B PI4KA MYH2 IQGAP1 CWC27 GGCT ITCH DARS1 RCL1 FBN1 RBM39 DNAJC13 FLRT3 DDX21 MRPL34 AHCYL2 GTPBP4 DHX8 RPL14 LDHA S100A6 PSMC5 AKAP9 ALDOA LEMD3 CAV1 PICALM DYNC1H1 NPEPPS CLK3 LAMP2 NCBP1 PFKM GCN1 TICRR KIF23 ANTXR1 PSMC2 ADCY3 H2BC11 FKBP4 EHBP1L1 CUL4B TLN1 COPB2 ITGA2 AP3D1 SNX29 DYNC1LI1 MCM4 KRT18 SLC7A2 CEP126 LYPLA2 HSPA2 NAV2 XAB2 GOLT1B ZC3H13 MXRA5 ZNF512B PMS2 STOML2 STX6 C1orf35 SRP72 NSUN2 HAUS6 ZDHHC20 PODXL VPS13C TOR1AIP2 TPD52L2 MICALL2 WASF2 H1-3 NUFIP2 MYH10 RALGAPB PKM ADAR GPHN CAST ATP1A4 CAMK4 DISP3 DAB2IP FRYL YWHAE BCLAF1 NCAPG ABCC1 BOP1 HEATR1 POF1B GLYR1 ZNF257 KIF20B NHLRC2 AGK ZW10 SLC30A9 KHDRBS1 SCYL2 RRP12 H2AZ2 SHC1 PAK2 DEPDC1B DDX52 PLEKHA5 RARS1 REXO4 TRIP11 TASOR CDC5L LAMTOR1 GFPT1 DDX50 EPN2 KIAA1217 LARS2 KPRP DENND4C PGAM5 MAP7 PFN1 CLU PPP1R10 EEF2 MYBBP1A IK RACK1 ARID3B KARS1 MDN1 USP39 TOX4 SART1 RP9 USP8 MCAM IST1 MYOF EFHD1 MED19 CTCF CGN CPS1 PPFIBP2 AP2A1 DDX17 MYO18A CALD1 FAM133B SAFB2 PRKCSH MAP1B ZYX FAT4 KLHDC3 PDZD8 CCNK RUFY1 FREM3 ATP5F1A PFKP FRMD7 PDIA4 PAPOLA CPNE1 LNPEP LAMP1 LGALS1 STX7 VANGL1 SCAF11 VAT1 SLC25A12 LRRC57 PSMD3 ATIC CANX MSTO1 EXOC5 ARF1 EPB41L1 MAP2K1 PLIN3 NCCRP1 HNRNPA1L2 RPA1 VMA12 KRT1 AUP1 WDR72 EGFR VPS45 TUBA4A ITSN1 DOCK10 HSP90AA1 NOLC1 EFTUD2 TDRKH SSR1 HP PCM1 TOP2A SPAG9 TADA2B PA2G4 SMCHD1 SRSF4 ELOVL5 SCN10A EIF2S3 BET1 RPS2 SPDL1 SYNE2 CCDC71 PPP1R18 ZCCHC17 KATNAL2 EBNA1BP2 SRP54 CAPN2 RUVBL2 SHTN1 COL1A1 SLC38A1 HNRNPK TOP1 DKC1 PCBP2 RAB11A MTCL1 ANXA6 DMD UGGT1 PAICS DLG2 MYH9 COL2A1 TTPA WAPL SPRY1 TIE1 COL11A1 NOL7 ATP2B3 ACLY SCML2 EIF3C CAT TBC1D5 DHX37 PXN DSC3 EIF4A1 SPTBN1 DDX39A EDN2 OGDH UGDH FSCN2 PTPRG NKAP SRSF6 USP7 DDX5 LTF TBC1D8 RPN1 AKR1A1 NOL9 ARGLU1 DHX9 C2CD5 UTRN RABL3 CEMIP2 PAK1IP1 KIF2A CARMIL1 AKR1C3 HMGA1 TRPM4 DDX3X MFGE8 RBM10 NOTCH3 ERCC6L PSMD14 HK1 ANKS6 SAP30BP LIG3 TUBA1C AURKAIP1 TBC1D10A CKAP5 POP1 MICALL1 RAPH1 WDR1 NDRG1 CLIC1 DSC2 RPL4 FARP1 SPRED2 CNN2 USP14 ROCK1 TNS3 RELL1 MCM5 HNRNPL MCM7 RAB33A SUPT16H PCLO CALML5 RTN3 TRIM28 ACTB ST14 S100A9 FBXL18 KHSRP CIT TRAK1 AKR1B15 ZC3H15 BRD10 LIMCH1 TUFM PPP6R3 STX3 CWC25 ACTBL2 EEF1D ERBB2 FNDC3A H2BC3 ERC1 UQCRC2 PDLIM4 TGM1 SLC38A10 STK4 SLC6A6 PDIA3 UTP20 HSPA1L EIF4G3 KIF3B RASAL2 NLGN4X EPB41L3 RAB11FIP5 DHX30 SH3BP1 PLXNB2 MASTL CD276 SNX1 CRLF2 AFG2B DCTN1 TCERG1 SDAD1 TANGO6 RRS1 UNC45A RPS19 ZNF800 PRPF8 PDIA6 RPS16 STX5 HSF1 SPOUT1 PIP4K2C ADGRB1 DOCK7 AHCTF1 TMX1 ELP4 PHACTR4 IPO5 CCT2 MYO1B SLTM IMMT H2AC21 CDC42EP1 USP5 GRK6 RPS10 NEMF PAPSS1 PLEKHO2 LBR CPSF3 AHNAK AKR1C1 TAOK3 SHROOM3 HYCC1 PC DSG2 S100A8 DDX41 RAB6A SLC20A1 RAB10 XPO1 TRMT6 TACC2 HNRNPM PUS7 VARS1 VANGL2 PTPN13 LUC7L2 NUP93 SMC4 PKP1 TXNRD1 HCFC1 MRE11 TUBA1B PPIB NARS1 SCRIB RNH1 FAM171A1 SMC3 EIF4G2 DENND5B SRRM2 AHNAK2 EIF5 RAB23 ZBTB35 TMOD3 MAPK7 DNAJB1 SLC30A1 GPKOW KPNA2 MVP FLVCR1 ELL2 LTV1 RAN ANLN SLC7A5 RPL36A CAD SLC8A1 CDK13 RBM25 PPIL4 CDK11B MSH2 NDC80 AFAP1L2 EIF4A2 GSDME RPS15A COPB1 AARS1 PCED1B WDR20 SRP68 CHD4 ATG16L2 UBA52 NUP214 ATRX PHGDH PDLIM1 TTC6 LRTM3 LRP6 KDM5A LSR CD22 AFDN PLS1 DDX47 RCC2 PABPC1 CLCN4 ITGB6 ANXA1 ANO6 UBR4 BICC1 VCPIP1 H3-3A GPRIN3 NUCLEOLIN TAF15 GORASP2 RPS15 OCLN ATP2A1 H2BC1 MATR3 FSCN1 RAB37 IGF2BP2 CCT6A SERPINB3 C1orf198 NF2 RPL7 DDX1 CSPG4 IL6ST SLFN14 SLITRK4 EFR3A LRRC7 PGRMC2 VAPA TIAM1 MTREX DAG1 ALDH18A1 C3 ATP10D RNMT NAT10 U2AF2 UBAP2L RPL18A SHISA2 SLC2A14 API5 POLR1A HRNR HSP90AB1 ENO1 SH3KBP1 ITGB3 CRK DCBLD2 BCAS1 FAM114A2 FCHO2 MSH6 DDX54 ICE2 KIFBP KIF13B APCS PARD3 NUBPL ZNF267 RPL37 HSPA8 ITGA6 PAGE5 AMPH MYH7 CPNE8 RPS26 CCDC66 RELCH RSF1 PTPRJ CACTIN GTF3C1 PANX1 EPB41L5 CASP14 RPL38 ATP7A DBNL CCDC88A PLEK2 RGPD3 PARP1 PINX1 TKT AHCY PTPN12 WDR36 GART OGA DLGAP5 GTF2H1 MPRIP ISYNA1 SPINK5 SYNM CTSD NME2 SURF6 CRNKL1 CSDE1 DNMT1 PRP4K ZC3H4 SFPQ ELFN1 MYO6 ADCY9 MCM3 UBAP2 MYO19 NSA2 SLITRK6 PRDX1 ANKRD17 WASHC2C EPB41L2 ASAP2 TRIM13 TCOF1 YARS1 EIF3F TAGLN2 MELK MTMR6 OSMR MACROH2A2 EHD1 SRGAP2 LMAN1 MPHOSPH8 SLC16A5 HSP90B1 METAP2 DNAH5 KCNMA1 GLUD1 FAM90A22 CXADR SYAP1 IVL SLC1A5 MDH2 A2M RPL36 SCAMP3 CHMP7 RANBP2 ANTXR2 MAP4 NEB NONO SLC5A3 XRN2 NPM1 RPL29 ASNS PCCA RAB5C DCP1A ADD1 SLITRK3 NUMBL STX4 TMPO NAP1L1 SNAP29 ITGA3 RPLP0 KRR1 PATL1 YWHAG GTF3C4 SREK1IP1 RPL26L1 SH3GL1 AGFG1 PEBP1 DHX40 PSMD4 SMARCA5 GJC1 LAS1L CEP135 ICAM1 ACOT9 STIM2 MRTFB RNPEP TTC7A LRRC49 PPP4R3A HP1BP3 HSPA9 EFNB2 CEP43 EPRS1 ATG3 DMKN NOSTRIN LAMA5 FMNL1 CSE1L TPM1 FXR1 LUC7L3 LDHB MARCKS EPHA2 KRT10 CNNM3 ACSL3 SLC26A11 IARS2 IQSEC3 KIAA1549 SKA3 SMC1A CDCP1 SNX6 LMNB1 PHRF1 PRPF3 NUP85 CENPC ACTR3B SPECC1 DAXX PLEC BAZ2A PRMT1 CCDC47 COPG1 PON2 SRPK2 USP15 CCAR2 USP6NL PRPF38B MAPRE1 FIP1L1 HBS1L OGFOD1 SNRNP27 PLA2G4A POLD1 DLD LARP1 DDX56 PKP3 ATP11A LCOR SLC39A10 RBM19 HKDC1 RPL27 MYH8 GNL3L HNRNPA1 ABCC3 HMMR TUBA1A MAT2A NEO1 C10orf120 RBBP6 OTUD7A CAPRIN1 CLTC BPTF RPS3 MAVS CUL4A ETF1 ESYT2 ARMC10 CTNNB1 SNAP23 SF3B3 DCD DMRTA1 NSFL1C THRAP3 LLPH FMN2 DDX23 JCHAIN NACA DCP1B XIRP2 RPS24 RPL17 RPAP3 FLOT1 ACTR1A CALM1 INTS9 GLS SMAD3 CD109

Column: 41467_2019_13106_MOESM8_ESM.xlsx-Sheet1-Data_Table_5_RNA-seq_of_SNARE_KOs_KRAS_dependency_signature; 41467_2019_13106_MOESM8_ESM.xlsx-Sheet1-Unnamed_1
Caption: canonical downstream kinases, Raf1 and PI3K P110α decreased with SNARE TKO and increased with SNORD**5**  Supplementary Data 5
Genes (15): LAD1 AMPD3 MST1R SEMA4B TGFA FGFBP1 MAOA PRSS22 ADAM8 LAMC2 DAPP1 SH2D3A LAMA3 CLDN7 AREG

Column: 41467_2019_13106_MOESM16_ESM.xlsx-Fig_7b-Unnamed_0
Caption: Source Data
Genes (6): NRAS KRAS VAMP3 SNAP23 HRAS SNAP29

Column: 41467_2019_13106_MOESM6_ESM.xlsx-Sheet1-Data_Table_3_Human_SNARE_proteins
Caption: SNAP2**3**  Supplementary Data 3
Genes (38): VAMP5 STX4 SNAP23 SEC22A GOSR1 STX12 GOSR2 VAMP7 STX18 SEC22C SEC22B SNAP47 STX6 VTI1B BNIP1 BET1L VAMP8 YKT6 STX11 STX16 SNAP25 SNAP29 USE1 STX19 VTI1A STX17 STX3 STX10 STX8 BET1 STX7 VAMP1 VAMP2 STX2 VAMP3 STX1A VAMP4 STX5
